Paper: PMC9659663
Gene lists read by software from the paper's tables and supplementary files (Rummagene). Names were converted to human gene symbols, whatever the organism studied; row order is not kept.

Column: EDM2-5-e372-s001.xlsx-eTable_1-Unnamed_1; EDM2-5-e372-s001.xlsx-eTable2-eTable_2_Estimated_maximum_credible_population_allele_frequency_for_known_MODY_genes; EDM2-5-e372-s001.xlsx-eTable3-eTable_3_Mutation_carrier_rates_of_known_MODY_genes_in_participants_with_and_without_a_diagnosis_of_diabetes_in_the_UK_Biobank; EDM2-5-e372-s001.xlsx-eTable4-eTable_4_Key_characteristics_of_subjects_with_diabetes_diagnosis_by_mutation_carrier_status_in_the_UK_Biobank
Caption: INS, BLK, ABCC8, KCNJ11 and APPL1, 2 and three newly proposed candidate MODY genes (WF**S1**)  TABLE S1 Manually annotated variants of 17 known MODY genes identified in the UK Biobank TABLE S2 Estimated maximum credible population allele frequency for known MODY genes TABLE S3 Mutation carrier rates of known MODY genes in participants with and without a diagnosis of diabetes in the UK Biobank TABLE S4 Key characteristics of subjects with diabetes diagnosis by mutation carrier status in the UK Biobank  Click here for additional data file
Genes (17): HNF4A BLK RFX6 WFS1 CEL GCK APPL1 HNF1B PCBD1 PAX4 KLF11 NEUROD1 KCNJ11 HNF1A INS ABCC8 PDX1
